Paper: PMC7450315
Source: Rummagene, which extracts columns of genes from supplementary tables. Genes are given as human symbols even where the study used another organism, and not in the table's order.

Column: 9481841.f1.docx-2-Primary_antibody
Caption: The primer sequences of miRNAs, the primer sequences used for a real-time PCR assay, and the information of the antibodies used in the present work. In addition, one graphic abstract was also included in it  Click here for additional data file
Genes (6): NQO1, SOD2, GAPDH, BAX, BCL2, WT1
